Paper: PMC11132004
Gene lists read by software from the paper's tables and supplementary files (Rummagene). Names were converted to human gene symbols, whatever the organism studied; row order is not kept.

Column: aging-16-205817-s003.pdf-0-Gene
Genes (12): CERCAM CXCL14 CYTH3 EMP1 ITPRIPL2 MARVELD1 PDLIM4 PRKG1 SDC1 TNN WLS XG
